Source: Rummagene, which extracts columns of genes from supplementary tables. Genes are given as human symbols even where the study used another organism, and not in the table's order.

Genes (20): AGRP, FGF16, CYP39A1, NPY5R, GHRH, CRH, NPY, HBA1, MC4R, DIO2, CYP19A1, SALL3, FKBP5, SSTR5, LEPR, TRH, POMC, COCH, ADRA2C, FABP7
Column: 1471-2164-11-162.nxml--Gene_Name
Caption: PCR primers were designed with the Primer **3**  Primer sequences utilized for quantitative real-time PCR (qRT-PCR)SSTR5NPY5RDIO2COCHCYP19A1FKBP5CYP39A1POMCFABP7SALL3PKCiADRA2CGHRHTRHMC4RFGF16HBA1CRHNPYLEPRAGRP

Paper: PMC2848243
